Paper: PMC3766131 (part 1 of 3)
Gene lists read by software from the paper's tables and supplementary files (Rummagene). Names were converted to human gene symbols, whatever the organism studied; row order is not kept.

Column: 1471-2164-14-581-S6.xlsx-Fig8_-_Sorted_tables-Unnamed_3
Caption: expression [25], we found that one pig had no expression of swine leukocyte antigen **6**  Additional file 6The table have been sorted for each type of cell (MDM in blue, BMDM in red and AM in green) from the probeset with the largest variance to the smallest. The % of Variance id in the SED/Mean*100  Click here for file
Genes (58): ITGB3 NPTX1 SLC16A1 PRNP TIMD4 XDH ELOVL4 EDNRB GET4 ARMC8 OAS1 NETO2 IL12B DYNC1I1 MMP1 TARP GSTO1 HTR2A AJM1 TCAF1 NRARP IFNA14 AMELX ALDH18A1 GNLY IFNB1 P2RY12 FCRL3 STRBP MRC1 KIT IL23A RAD51C HSPA2 CCDC138 RHEX OR14J1 MMP3 SERPINB2 OR12D2 HRH4 SCML2 RAB38 IGF1 ST6GALNAC2 HNF1A GRIA3 EIF4H ART3 KDM6A SH2D1B CXCL13 TNN ADH7 EIF2S3 SLC6A4 PDYN BRI3BP

Column: 1471-2164-14-581-S6.xlsx-Fig8_-_Sorted_tables-Unnamed_6
Genes (73): AMELX AJM1 CXCL11 SERPINE1 UNC45B OASL GBP1 TGM5 PMAIP1 GSTO1 CD274 MMP1 FSTL1 IFIT5 MID1 CCN2 MLANA SLC16A10 SPARC TAGLN HERC5 TSPAN6 ADH7 MNDA NPTX1 SERPINE2 MX1 RIGI USP18 OR52B4 COL6A3 PARP11 EIF2S3 IFIT2 IFIT1 IDO1 SOCS1 IL27 IL7R PARP14 XAF1 ELOVL4 GBP6 LUM COL1A1 IFIH1 ISG15 TSPAN13 LOX TNC RHPN2 GJA1 COL1A2 UBD EIF4H DDX60 TNFSF10 OAS1 GADD45B CCL3 CXCL10 IL1RN RTP4 KIT HBA1 DYNC1I1 HBB KDM6A RSAD2 ITGB3 MX2 ACTA2 IFNA14

Column: 1471-2164-14-581-S6.xlsx-Fig8_-_Sorted_tables-Unnamed_9
Genes (49): DYNC1I1 SLC16A1 CCDC138 STAT4 BRI3BP KDM6A OR12D2 MLANA EIF2S3 LUM CSF2 HPGD CCN2 EIF4H IL23A AJM1 SPARC BMP2 HSPA2 MMP13 MMP1 TNC UVRAG AMELX TSPAN6 GSTO2 CRISP3 XKR9 TLCD3A OR14J1 COL6A3 FCRL3 KIT HRH4 OCLN IFNB1 HACD1 TAGLN COL1A1 ITGB3 POPDC3 CCL24 IFNA14 CCL3 NPTX1 COL5A2 UNC45B PLOD2 SLC7A11

Column: 1471-2164-14-581-S6.xlsx-Fig8_-_Sorted_tables-Unnamed_12
Genes (199): ALOX5 DUSP2 SLC22A3 H2AC1 FOS ADAMTS1 DNAJB4 CSRNP1 FRMD4B TNFRSF11A ADCY5 RRM2 TLR8 SAMD12 STEAP4 SLC15A2 PYGO1 CYSLTR1 PALM2AKAP2 DUOX1 RNASE4 PLOD2 CD28 KIT USP9Y CD69 PECAM1 FAM81A DYNC1I1 CRIM1 FHL1 PDPN TOP2A LY75 CD79B CSF2 POLE2 NR4A1 THBS1 IGF1R TPPP3 GPR82 CD79A RNF150 PKIB SERPINE2 IL19 ABCA5 TGM3 PDE4D IRF4 PTGER2 KLF4 NFIA TUSC3 ST6GALNAC4 UBE2C KDM6A CMKLR1 LY86 SIRPA EAF2 KIF23 GNAI1 NIPAL1 VPREB3 GPM6B EGR1 CD163 NT5E CD244 LIPG NR4A2 IGL MEGF10 GPR39 ONECUT2 ATF3 ENPP1 MSANTD3 FGF10 TAGLN TREM1 MMP12 ITGA6 MMP1 SGMS2 FSTL1 CXCL10 EDNRA FCGR1A IL23R CD59 ITGA2 PYROXD2 PLAC8 CREB5 EIF2S3 CD302 CXCL11 AP3M2 ACAA2 THBD GABRP TRIB3 EMB ARG2 TIMP2 JCHAIN EIF4H TRAPPC3L FAM107A HSPA2 FN1 ASPA GADD45A CACNA2D1 MGAM H3C13 ZFP36 ROPN1L EREG F13A1 ADGRG6 CES3 TENT5C SLC37A2 TNFRSF17 GPRIN3 CES1 ANG SIRPB2 IL20 ITIH3 CDCP1 RGS4 FOSB DMC1 OR2B3 CXCL9 LAMC2 ITGB6 TNFSF10 CSF3R CCDC7 BST1 NFIX CDH1 CCNB1 ADORA3 CSF3 TAGAP SOWAHA IL10 SERPINB10 CCL20 CNN3 DUOXA2 SULT1A1 FAM53C RGS16 SAA1 GPR155 SHCBP1 PLS3 IKZF3 GADD45B SFTPA1 DHRS3 RNF128 PBK RHCG CEMIP CHRNA3 IL23A CCR2 IL33 SIRPB1 KCNA3 ADIPOQ RALGPS2 GPR183 MS4A1 CIDEC ALOX5AP CYP7A1 IFIT1 TFPI2 DUOX2 FCN1 KCNIP1 HPSE SLC40A1 COL15A1 TLR3 SAA2 SLC1A3 CLEC12A GSTO2

Column: 1471-2164-14-581-S6.xlsx-Fig8_-_Sorted_tables-Unnamed_15
Genes (112): PALM2AKAP2 STEAP4 FOSB CSF1 GPER1 PDPN RNASE1 LAMC2 RGS1 CES1 SLC15A2 RHCG KCNN4 MMP1 AREG LY86 MNDA SLC40A1 CHRNA3 THBS1 OR52B4 IFIT5 TRIM9 CCN2 SERPINE2 NDFIP2 MYBL1 OAS1 AKR1A1 EIF2S3 IFIT1 SLFN11 ADAMTS1 TENT5C ASPA CRIM1 SLC38A1 TFPI2 RTKN2 CCR2 IL1RN TPPP3 CXCL9 CLEC7A BMP4 SLPI CD59 MMP3 DYNC1I1 MEGF10 SAMD12 PLS3 PLAC8 TRAPPC3L USP9Y FBXO32 GPR39 MYO1E ITGA2 GABRP IFIT2 SGMS2 OR13G1 ANLN EPS8 RSAD2 VPREB3 CPM KDM6A MMP12 CXCL11 IFIT3 P2RY13 THBD EAF2 CXCL10 TNFSF10 TMEM156 EREG IL33 KIT TSPAN6 CNN3 KLF4 PHLDA1 CES3 EIF4H WBP11 TMEM26 CLEC1B TNFRSF17 IFI16 IGL CDH1 LPL SLA CD302 PXYLP1 DDX60 GNAI1 FSTL1 FN1 MET SEMA6A IL12A ITGB6 JCHAIN TAGLN GSTO2 GPR183 CYP7A1 MTSS1

Column: 1471-2164-14-581-S3.xlsx-Fig5_-_Upregulated_genes-Unnamed_3
Caption: of different macrophages after LPS stimulation. (A) Gene list of known PRRs in the **3**  Additional file 3DR genes after LPS stimulation. Genes differentially expressed with p adj. value < 0.01 and upregulated (1) or down-regulated (2) (fold change > 2 or < -2) in the 3 types of macrophages between 0 h and 7 h after lps stimulation. Genes DR between the 5 breeds (p <0.01 and fold change >3 or <-3) in AM (3), BMDM (4) and MDM (5)  Click here for file
Genes (708): CASP10 CDHR3 IGFBP5 OASL PPBP BCL2 TSLIG3C TRIM34 TRAF3 MCOLN2 AOAH LAX1 PIK3C3 PTGER4 IFIH1 ABL2 PTGS2 PRIMPOL CEP44 IP6K1 RNF19B BTG2 TOR3A P2RY14 ACOD1 SLC6A9 BAZ1A BBX DYRK3 PTAFR LGALS3BP ARRDC3 NFKBIA ZC3H12C ADIPOQ ZNF23 CLEC2B MLKL IFNB1 TUBD1 RTCB PIGN PIK3AP1 PTGES TET2 SLC1A2 MXD1 STING1 ZFP36L1 RHOH USP15 CCL5 TENT5A MCTP2 LAMP2 MMP3 INHBA SNTB1 GUCY1A1 VCPIP1 TMEM229B ATP10A VNN2 CEMIP2 AP1S3 XDH ABHD2 SOX5 CEP152 RNASE4 TMEM140 OAS1 RNF103 SEMA7A SP110 ZBTB5 SLC25A40 NLRP12 ADGRG6 SLC46A2 EDN1 SEMA3C RND3 ETFRF1 CCL22 ITGBL1 IL10RB MEFV GRIA3 LIF SIPA1L1 CLEC4D BATF3 MOB3C HIVEP2 PTPRO ZNF618 RMI1 NINJ1 PIGT DPP4 CXCL10 NFKBIZ DNAJB4 PGLYRP2 EIF2AK2 RBM18 CYLD BCL2L11 PRRG1 ARL4A SKIL BICC1 USP18 PTPN1 PLSCR1 TMEM243 CHST3 SERPINB9 MREG CD72 CYSLTR1 IL15 IL13RA2 RLF ATP13A3 TRIB1 STN1 FAM169A SOD2 AXL TMEM150C CXCL16 GRAMD2A IL2RA SRPK1 TRAFD1 UBE2H RAB30 CASP7 CCL2 TNFAIP6 NEMP2 CRYBG3 ARID5A ARG1 PDE12 IFIT5 EHD4 NR4A3 SEMA4D NIBAN1 TMEM39A NADK TNIP3 MMP2 IGFBP4 XRN1 HTR7 IL1RN PTGS1 IRF2 INPP4B SDC4 IL10RA PDE7B SLCO5A1 SLC23A2 NAMPT CAMK2D PAPSS2 ATP10D RELCH ADAM19 ARAP2 CALCRL RBMS2 ABCA1 RGCC HK3 XBP1 ENPP2 EREG GDF15 PARP14 PARP11 ASAP3 SBSN TNFSF15 TRANK1 SUCO ATF1 HTR2A MLLT11 IL23R SERPINE1 CLIC2 MB21D2 FCHSD2 ABCC1 LGALS9 INPP1 ANTXR2 FNBP1 P2RY13 NLRC5 PDGFRL CDCP1 ENTPD7 BTC IGSF8 IL33 DHX58 ERP44 SEMA4A LPCAT2 FICD JAZF1 BST2 SAMHD1 OAS2 ETS2 SLC1A1 IL19 PORCN PIM1 TM7SF3 GPR132 GSAP RNF19A LMAN2L RHPN2 GUCY1B1 SOCS3 UGCG FBXL20 CEMIP XAF1 RNF213 KMO CHI3L2 DAPP1 PLK2 SMCHD1 NSD3 ACER2 CYP4F11 P2RX1 FBXO48 CD14 RBBP6 MX1 MRAP2 PLAGL2 ERRFI1 LCOR TRIM38 PANX1 ENTPD4 GPR171 SAA1 FGFR1OP2 CNNM4 TNF ACSL1 PCGF5 CFLAR HMCES NLRP3 DNTT TLK2 SAMD8 NUB1 FKBP5 DTX3L EEF1AKMT3 ZNF280B SLAMF6 SP140 CRISP3 RNF114 DMD DIP2B PPM1K POU2F2 FZD4 SLC11A2 CCNG2 TIMP1 PCYOX1 TMEM120B IRAG2 LAP3 PTPN13 CD164 CLEC2D RAB12 TSPAN33 UPB1 FYN TSPAN13 IL1A PNKD TRIM14 IFI16 PSMB3 BRCA1 SETX DUSP16 TGIF2 TERF2IP IRAK3 RPL19 MORC3 REL IFI6 CENPU MNDA RFX5 ARRDC4 BAK1 ONECUT2 CASP3 PFKFB3 CSF2 CD84 CALHM6 CD86 TTF2 BLTP1 RHBDD1 CCL1 PDXK C3 MUC19 EVL HECTD4 FILIP1L MCTP1 ICOS TAP2 ZC3H12A CLEC4E SH2D1B CHMP7 FOXP1 TIMD4 PLPP3 G0S2 NCOA1 ELF1 IL7R TRAF1 STARD13 TRAF7 AFTPH RNASE1 IL15RA SOX4 CCDC80 TMPO COXFA4L3 CEBPB IFIT3 TMEM156 C3AR1 ERO1B ORC2 CD274 CD80 NCF1 ARHGAP15 TNFAIP3 TNIP1 SLC2A11 CD2 ABHD18 GREM1 IKZF2 GPR84 FAM171B ATAD1 FYTTD1 STEAP4 PPIF DNAI7 CD83 SLC39A8 IRF1 NOS2 PIMREG JAK2 ITSN1 SPAST RALGDS PPP2R2A STK17A RAB11FIP1 NFKBIE PSME2 GPR18 GBP2 CD38 UBE2L6 ACO1 METTL1 RTP4 HEG1 DMXL2 GNG11 RHCG CCR5 TMEM47 RASGRP1 TRIM56 SERPINB2 CCDC126 ZNFX1 ANKRD22 PARP9 CCRL2 RGS16 TNFSF13B IL1B C2 CCR7 ANKMY2 FSCN1 PKIB SLC2A3 PSMA2 EIF4E3 CNNM3 HIPK2 PLXNA1 MED25 RNF144B RCOR1 ABCC9 NMI SECISBP2 COX7C PNPT1 RNF115 IGF2BP3 TMCC3 TMEM123 HIRA SLAMF1 PALM2AKAP2 C2CD3 MATN4 SCG3 ATP5MG RGS4 HNRNPA2B1 PLAC8 RUBCN CTH GBP1 TAPBPL STXBP1 MFN1 ETV7 GMPR RILPL2 CRYZ DCP1B TFEC CIP2A ADAR CD74 TBC1D1 SOCS1 JMJD1C RIGI SLC36A4 STX11 PDE5A PLSCR3 IFI35 IFI27 LMO4 CLIC4 IL12B SLC25A38 C1S RNASEH2B FBXO39 DENND1B TM4SF19 UBD HIVEP1 IFIT1 NEDD4L EPSTI1 CMPK2 TNFSF8 PMP2 EMCN IFIT2 SYT6 SNX10 SLC25A28 DEMA1 GLIS3 TIGAR ZNF804A DOC2A MASTL CCL4 CNIH4 GALNT7 MAP3K8 PCNA PARP12 PELP1 TET1 RABGAP1L PTK2B CMTR1 IFI44 BID GPR155 NFE2L3 CNP OPTN TRAF3IP2 STAT4 SLIRP OLFML2B FMNL3 GPR31 CXCL9 PIK3CD CNN3 LAMB1 JAG1 ECT2 HERPUD1 CYP1B1 APP LIPG CCL20 ANG FZD6 FSTL1 NFKB2 RNASEL MARCKS ACVR1 TYW1 TCF7L2 ZBP1 LDLR CAV1 BCL3 TRIM25 FAM107A ATAD5 SIGLEC1 DAAM1 SNX25 KCNA3 IL23A CXCR4 RAPGEF2 RFTN1 SULF1 CD40 CYP2C19 TAB3 TBC1D2B DUSP5 FRMD6 CCL3L1 SFMBT2 NOD2 RNF24 RNF169 TRIM21 STAT5A TIFA GBP6 UBA7 MOV10 SLC16A10 MIMS2 ATG4A C9orf72 ST3GAL3 VPS54 CXCL2 GADD45B MMP12 PSMB8 STAT1 MR1 EMILIN2 SUSD6 IL27 NGLY1 SLC39A14 TARP MARCKSL1 NRP2 APOL3 CD47 GLB1 CCDC12 UBE2D1 ETV3 UPP1 INTS2 ABCB1 CNOT4 VCAM1 FFAR2 ATP11C IL21R SLC18A1 STX17 PRRX1 SLC71A2 ELMO2 SOWAHA TUT7 HERC6 CNOT6L RFTN2 PLEKHA4 PLA2G2D TMTC1 EHD1 TAP1 ADORA2A PML CXCL11 PDE4B ISG15 NUPR1 CFH KHNYN IER3 CCL8 N4BP1 IL4I1 SCLT1 STAT2 LPAR6 TDRD7 CD300LF ITGAV IRAK2 KLF5 ITPR1 CASP8 SCPEP1 MAX NBN DDX60 NFKB1 PLEK IFNAR2 ARHGAP42 TASL SLC40A1 CERS6 GJA1 FAS RXFP1 ITGB8 CFB MKKS SLC2A6 TNFAIP2 IL1RAP BMAL2 PEAK1 TLDC2 IDO1 C1R PMAIP1 SLAMF7 CXCL8 PDE7A TNFSF10 PPA1 GDAP1 LYSMD2 MX2 NEXN PSMF1 ARHGAP31 RICTOR BIRC3 SMAGP GIMAP8 DUSP2 AKAP7 TICAM2 SLC41A2 ARHGEF3 DMTF1 VEGFA RSAD2 PSMB9 IL10

Column: 1471-2164-14-581-S3.xlsx-Fig5_-_Downregulated_genes-Unnamed_3
Genes (640): ATXN1 STRIP2 ADD1 SRD5A1 TUFM ARL2BP KLF6 SMS RCAN3 PHLDA3 PRKAR2B CCDC7 HDDC3 SGK3 EPB41L3 SLC35B4 PDK1 POLD2 FRY ADAT2 EIF4EBP1 RNF125 SMPD2 EXD1 DOLK GLS FANCC PBX3 ARL6IP5 AKTIP GNPTAB SLC27A4 SPG21 MRPS14 CCR2 FGD4 ZFYVE9 MRTO4 CFP CHDH GTF2I DCBLD2 ARFGEF2 WDR6 SLC46A3 TMEM97 GXYLT1 PHKA1 NTN4 VCL TM4SF20 NOP58 RNF149 IER3IP1 DNMBP CMTM7 MIDEAS NUCKS1 IRS2 ACVRL1 MRPS26 IGF1 CARM1 TBC1D14 MYO1D PIP4K2A GYS1 PLCL1 TMEM154 SPRY2 ADNP MTMR12 CTPS1 CA2 ADGRL2 MYO9A CMTM4 ITGA4 HPGDS EYA3 SLCO2B1 CYTIP FSD1L CAMKMT STXBP5L RAP2A FLRT2 APH1B MYCT1 CLN6 RGS17 SLC2A5 KCTD9 TLK1 CBX6 MPP1 NIPSNAP2 BHLHE41 KIF1B TTC13 GAS2L3 EVI2B BDH1 FAM217B RSL1D1 SLC22A23 PARN CELF2 SPRY4 SUOX DNAAF9 NTAQ1 DNAI3 SCAMP5 ARX ACOX1 GREB1L STRADA SREBF1 GNAT3 ADRA2A SLC38A12 FAF1 NCOA7 P2RY12 AGO4 NAPEPLD MKNK1 ADH5 KCNK13 DUS2 CNN2 AGAP1 XPOT DIMT1 ARHGAP9 SESN3 GALNT3 HDGF MPHOSPH9 ITGA5 MFSD6 MXD4 EIF2B3 H1-3 CSNK1E SURF6 P2RX7 FABP3 TUBA1A MRAS PID1 IMPDH2 BMI1 EDNRB GLIS3 RIMOC1 BPNT1 INSIG1 KIAA0586 ENOPH1 PIGA CDK8 NEDD9 ABCG1 FRMD3 EPHX3 ITGA6 MTUS1 DHCR24 SLC25A33 PLOD2 NDRG1 PRKDC ST8SIA1 HABP4 MAOA CCDC88A EIF2AK4 ELL2 TGFBR2 CDC26 LONRF3 GPR82 CD46 URB2 TSPAN2 PPARGC1B RPL19 TYMS ANKRD28 LAMC1 HSF4 TNFRSF21 MYC VPS54 DAB2 IARS2 IVNS1ABP PHKA2 CD28 FLNB ENG HHEX ZNF521 TANC2 EIF4EBP2 SHTN1 ABHD6 DUOX2 RTN3 TAMM41 TRIM65 WDR7 SLC48A1 CLEC7A PLXNA2 MAZ SLC5A6 CAMKK1 RAPH1 TRAK2 CRLF3 TAX1BP3 RPS6KA2 PDCD6IP TSPAN14 FBXO32 NOC4L TMCC1 FOXO3 PLXNB1 FBXO9 GADD45A ANKRD29 VSIR STXBP6 ATP11A SORBS2 LONP2 CLN8 ATP8A1 SMN1 KCNAB2 TSKU LAYN RBM34 CAMKK2 GLG1 TNFSF12 PNPLA2 PLA2G15 LMO3 TMEM273 SESN1 FHL1 SPIRE1 TNFRSF11A TMEM65 MPRIP SENP1 MAGI3 TRIM63 PTPRR KLHL6 PLD3 SLC2A8 PRMT5 TRAPPC3L MYCL DHRS3 WDR47 PCMT1 CEP170 PON1 GRAPL SCAND1 NFATC1 UTRN ZMYM2 DYNLT1 RTN4 PCMTD1 SOCS2 SLC2A1 ATIC SELENOP ERG28 OLA1 RP2 KLHL22 CADM1 UBL4A CORO2A ZDHHC15 SNX8 STEAP3 VMA21 LYPLAL1 ANKH PIK3CB ARHGAP25 OLFM1 PPRC1 STK26 TPST2 FAM20A MID1IP1 EYA4 DDX21 GCLC PARP1 EGLN1 ITPA EPB41 UCK2 PYROXD2 SCAI KLF7 PDSS1 TNFSF11 TBC1D8 TYSND1 IQSEC1 DIPK2A NALF2 GYPC ADAP2 SGCB PLEKHF1 RALA PIK3CG SLC7A8 TTC21B TULP3 TMEM67 DEF6 ARHGAP4 WDR12 RFX2 KLF13 LPL KIF13A RPIA STXBP5 CHST14 FOXK2 UGP2 RNPEPL1 H1-1 TBC1D12 SARM1 NUAK1 RELL1 CD300LB SDCCAG8 STX2 SLC45A3 CHPT1 HNMT ENPP1 DDX55 CDCA7L CALM2 CALHM2 PLEKHA8 WFDC2 DOP1B PAQR5 NICN1 NPL MAF METTL23 MAN1C1 TIMM9 IL1RN CALM3 FOCAD NAV1 AKAP6 AHNAK TSPAN12 SCD SMAD2 SAMD12 TEX264 ZNF703 NRIP1 PITPNC1 BPNT2 RALGAPA1 PHYH PGM2L1 NOLC1 DUSP7 PDE9A RNF128 RBBP9 TIMP4 ZDHHC9 PLPP3 AGL CPSF3 BIN2 IAH1 CYP4V2 DNM3 TMEM170B ACOT9 CD36 INSR CILK1 SLC38A1 CD55 SYNE1 TPCN1 SLC16A10 FAR1 MORN4 CDS1 GPR137B HRH4 TLCD4 CPT1A ABHD10 YWHAH TP53INP1 OMG CAMK2G BTK MAP4K1 UBE3C THYN1 ELP1 INPP5D TACC1 CYSLTR2 ASPA VKORC1L1 UBASH3B SNX30 SERPINB8 CUX2 TOMM40 FRRS1 ZNRF3 GAR1 CDC42EP3 LDB1 NT5DC1 TTC28 PEX11A CYTH4 COLEC12 ZFHX3 APPL1 PPM1H CDK2AP1 SCNN1A GPANK1 CKB SLC17A5 SFXN3 CMBL RBFA BMX GALT TNS1 METAP1 ARRB1 SMARCA2 PSEN2 SLC25A13 CMPK1 CTDSPL TCTN1 RASGRP3 DGCR6L CRBN FGFRL1 RHOBTB2 NAE1 PLIN2 DESI2 TCFL5 INPP4A CTPS2 PHACTR2 MTSS1 SH2D6 RPP40 SLC43A3 ARFRP1 SLC40A1 KIF3C AIMP2 AHNAK2 ZC2HC1A SLC16A7 TRIT1 AUH NANP NCS1 SELPLG ST3GAL3 TTYH2 PADI2 FFAR4 PDK3 SH3GLB2 DDX28 CAMK1 ARHGAP22 EFHD2 SLC8B1 DEXI OXSM TMEM245 FERMT2 APEX1 ABI2 PYCARD CCND2 WDR75 TTC39B HOOK3 AMZ2 TM6SF1 ZFYVE1 EPS8 PSD3 KCNMB4 TMCC3 RALGAPA2 FRMD4B TTYH3 EEFSEC PLAU RCC2 SACS BRWD1 TLR7 DICER1 UTP4 GK EEIG2 EEF1E1 SPAG1 CYFIP2 TADA2A GET4 NSMAF PREPL PRKCH MRTFB NDUFAF4 ERGIC1 FHL2 ARHGAP24 SLC16A1 PUS7 MICAL2 PKIA PPARG BCAR3 SOX4 NRP1 TLCD3A ECE2 ARHGAP10 TLR8 SNAPC3 MINDY1 FBP1 PTCH1 SNUPN ADAP1 LNPEP SPECC1 ABHD12 OFD1 VMA22 PHEX CASP6 LY9 L3MBTL3 ATP2B4 OTULINL BAG5 FARSB FITM2 ATXN10 FBXL2 UST CYP7A1 RGS10 MAGEF1 PIK3IP1 PRKAG2 HK1 AKAP11 BRI3BP SLC9A9 NBEAL1 ESYT2 DPY19L3 CX3CR1 CLCN3 YWHAG PRKD3 TBL1X CARNMT1 ABCC5 PIGY HYAL2 SH3BP4 PRRT2 SLC16A14 GAPT GAREM2 ANP32B TRAM2 MTA3 CDCA7 NLRX1 C9orf152 RHOBTB1 TREM2 NLRP1 SNX7 BCKDK FASN P2RY1 EVI5 GTF3C6 DLAT DCLRE1B SLC2A12 GJA1 PGP

Column: 1471-2164-14-581-S3.xlsx-Fig6_-_GDR_in_breeds_AM-Unnamed_2
Genes (57): CLIP4 CCT8 CES3 GPR160 TRAPPC3L IRS1 TMEM154 ELOVL5 AOAH DUSP2 PRNP RNASE1 CSF2 RAB23 PON1 IL12A CHRNA3 MPZL1 KLRB1 CLEC5A USP53 DYNC1I1 SLIT2 ROGDI ERRFI1 DYRK3 EIF4H PLAGL1 PRKCH RHBDL2 IFIT5 FBP1 LRTM2 MARVELD2 TXNDC15 CD302 HTRA1 MYO1E CALCRL RNF19B CNST SOWAHA RSAD2 UBE2T LGR4 CPNE8 ABHD10 HCAR2 RNASE6 CXCR2 TLR6 TRIM34 PKIB PRRT2 LPL HMOX1 RHOBTB1

Column: 1471-2164-14-581-S3.xlsx-Fig6_-_GDR_in_breeds_BMDM-Unnamed_2
Genes (18): TXNDC15 ACSS3 HSD17B13 ARHGEF3 NMI GPR155 LUM ACO1 SLC9B2 ABL2 GET4 MPO APCDD1 NOAZFP SNX7 TNIP3 FBN1 GRIA3

Column: 1471-2164-14-581-S3.xlsx-Fig6_-_GDR_in_breeds_MDM-Unnamed_2
Genes (31): STEAP4 EIF4H SH2D1B PTPRO CD3D NMI FBXW8 GLDN MGAM CD69 DYNC1I1 FOLR3 PTPN13 FCGR2B GET4 CCDC138 GPR174 SLC16A1 ABLIM1 TARP RHEX CD3G LIMK1 CDHR3 C1QA HSD17B13 NOS2 MMP1 GPRIN3 SARM1 C1QC

Column: 1471-2164-14-581-S2.xlsx-Fig4-Genes_DE_AMvsBMDM_FC_30-Unnamed_2
Caption: apparent difference between the macrophage populations, we analysed the data using an ANOVA method. 3,3**2**  Additional file 2Full list of gene differentially regulated between compartment at homeostasis. Microarrays were analysed using the Partek software. (1) 49 probesets DR with a p adj. value < 0.01 and fold change > 30 or <-30 between AM and BMDM at homeostasis (0h) were listed. (2) List of the 144 probesets DR between MDM and BMDM at 0 h (p adj. value < 0.01 and fold change > 2 or <-2). (3) List of the 3322 probesets DR between AM and BMDM at 0h (p adj. value < 0.01 and fold change > 2 or <-2). (4) List of the 3058 probesets DR between AM and MDM at 0h (p adj. value < 0.01 and fold change > 2 or <-2)  Click here for file
Genes (33): GPR171 ANKRD22 CCL24 ITGA6 ACE XDH NT5E SERPINB2 ASPA CADM1 ATP6V0D2 CXCL2 PYGO1 FLT1 SERPINB11 EPCAM SLC40A1 CD36 FCN2 P2RY12 ARG1 CD109 IL1B UPP1 IER3 IGF1 SLC7A8 PPBP VEGFA BTC IDO1 PTGS2 FABP4

Column: 1471-2164-14-581-S2.xlsx-Fig4-MDM_vs_BMDM_0h-Unnamed_2
Genes (72): TIMP1 CD1B GAPT PRSS57 SKAP1 COL1A1 SPRY4 CCN2 SERPINB10 CD3E LCN2 MS4A8 MPO H1-1 SYK VCAN THBS1 GPR174 PIP4K2C UBD RASGRP1 GPR171 GJA1 SPARC IGF1 TARP CD209 ABCG1 SCIMP ITK F13A1 IKZF3 CDC45 GET4 PID1 TSPAN13 CDCA7 ETS1 CX3CR1 GNLY PPP1R16B IL7R COL6A3 IGFBP5 ADD3 C2 RHEX TNFRSF11A CD3D COL1A2 CD3G GPR82 PLSCR4 MTA3 ABLIM1 P2RY12 H2AC8 MS4A1 LMO3 C1QC CKAP2L DCN STAB1 TNC RNASE2 TSPAN2 CCR2 LEF1 POLE2 PGLYRP1 FCMR LUM

Column: 1471-2164-14-581-S2.xlsx-Fig4-AM_vs_BMDM_0h-Unnamed_2
Genes (1755): TXLNB RAB38 PTTG1 ITGA5 NEDD9 INPP4B CD44 RAMP2 IFI27 PDPN ATP2B1 CCDC126 CEP55 TBC1D4 TTLL7 RFC5 H4C3 RAD54B SCNN1A ACAN ETV3 MIS18A YIPF6 ETS2 EPHX1 LAMC1 H2BC15 TPST2 DNA2 NXPE3 SLC26A11 IGF2BP2 SCN2B NUCKS1 SMPDL3B S100A6 KIAA0040 PALLD EEIG1 CCND2 RPA3 PDXK EPDR1 CDK1 PKD2 LGR4 FITM2 KNL1 FRMD4B FBXW8 MGME1 NIPSNAP3B FKBP5 PLAU CDCA5 DNAJC9 CHIC1 SOCS3 OAS1 AMN1 BANK1 HILPDA ZFP36L2 SELL ATAD5 SUPT6H FAM117A ILKAP MSR1 TNIP3 IL2RG ADCY5 SCD ASPA PLD3 TRIM56 EGLN3 SLAMF9 BRCA1 PIK3CD PCNA HPS4 DLG5 SDS CPLANE1 GGTA1 RGL1 MAP3K2 MYBL1 SLC16A6 AK5 TMEM236 HFE PARPBP FAM177A1 CYP4F2 DTL ENTPD6 RAD51D MUC19 POLE2 IRAK2 PHYH DEPDC1 SRGAP3 REEP1 MTURN HYKK CDK15 SERPINB10 TLR4 NINJ1 TTK PIM1 TMEM51 ST3GAL4 ADAM28 VHL KIF20B MCF2L GBE1 RBFOX2 TSC22D1 RNF125 SLC8A1 PIMREG RAD51AP1 SYNE1 SMPD3 KDM5B CYP2J2 SNTB2 FURIN RBKS F13A1 SLC29A3 ALDH6A1 TOPBP1 TTC8 TRAPPC3L GPRIN3 CD80 MIEF1 ABI2 MED13L MED29 ACOD1 LYAR TYMS CLN6 NRROS MAOA RPL19 DNER CYP4F3 RHBDD1 DHCR24 MAP2K1 ZNF703 SLC40A1 UBL4A ALOX5AP TGIF2 MIMS2 CCNE1 TMEM135 ADCY4 CD86 CTSZ HSPH1 TEK TBPL1 RTN3 C3AR1 GET4 ZNF280B SIRPB2 LANCL1 FIRRM FAXC HMGB2 PRKAG2 USP32 PARD3B PIK3R1 NFKBIE UQCRB STK17A MAGEF1 PRICKLE2 TRIM9 BLM NDUFV3 ARHGAP4 ABCC1 TRMT11 TPMT NAMPT SOX4 POLD1 LRRC28 VPS37A CEP70 OS9 DENND3 CD55 CHST10 TM6SF1 DENND4A H2AC21 CNRIP1 GPR160 MYCT1 SGK1 RAPH1 P4HA1 ATP10A SCML2 CPEB1 BCAR3 ERG28 SLAMF7 KIAA1671 ARHGAP24 ATOSA IFI16 PYGO1 TNFSF13B ATP5MG HACD4 FLNB STX11 TMEM144 SLC49A3 AMER1 FCN2 NCAPD3 IMPACT GRAPL GCLM GPANK1 TNIK GREB1L TPK1 TOMM20L ZFYVE1 RABL3 IFIT3 CPNE8 MMP2 TUBE1 POLB SH3BP4 PHACTR2 MATN4 RETREG1 ESAM RGS4 MUSTN1 SLC39A8 TMEM131L MSANTD3 AGO4 ARRB1 ACAA2 CDCA2 FCRL1 TREH DUSP5 TRAIP STIL BRI3BP GADD45A FBLN5 IRS2 PHEX UCP2 ABHD13 KIAA0586 RFC3 SULF1 FOXM1 CA2 PEX11A PPP1R3C BAMBI ACO1 SLC41A2 SLC45A3 FCRL3 MBNL3 NRP1 TBC1D2 CD37 WDHD1 BCL2 MPO ALDOC MLANA SMAD2 N4BP2L2 C1orf54 FOLR3 NUF2 REL TMEM47 SYNE2 GTF2I POLA1 CENPE GSTK1 WDR6 TCN2 LAMB1 H4C5 FAR2 IDS H3C13 LTB4R COQ10B STRIP2 ACSL1 SLC6A9 SPON2 ATP2A3 EPS8 MASTL PSME1 TXNDC9 CD300LB USP30 PRIM2 CKS1B TMEM154 RAB21 ARHGAP22 PRCP PLCL2 MCM10 BACE2 EFCAB8 TDP1 NEO1 NCR1 TLR9 TBATA KLHL6 RRM2 CH25H NR3C2 KIF11 IRF1 CD52 HAPLN4 DHRS3 C9 LDHD ATF1 TTC7A RAD51C EDARADD GNAT3 VRK1 SUCLG2 PAPSS2 SACK1D NTN1 KCNIP1 CDC45 MCM3 MCM5 TMEM266 CIART MTAP FOXN3 TSPAN12 NAB1 MTHFD2L BACH1 MSN ADGRL2 TP53 POPDC3 CALCRL VEGFA STRBP SPIRE1 MCTP2 NALF2 ZNF367 SOD2 PDCD1LG2 PNPLA8 HTRA1 GINS3 PLEKHH1 PARP1 RNASE2 HIVEP2 IDO1 COL1A1 MTBP DESI1 RCSD1 MAP3K8 GLCCI1 ACADVL SHISA4 SH3KBP1 IL7 KRTAP2-4 CDC20 HTR1B BIRC3 RCAN1 GCNT1 TRIP13 SOD1 CHST15 ETV1 ST14 BACC1 FAM149A ACSF2 TUBB ENTPD1 BIRC5 P2RY14 C2 ANKH XDH ALG14 HIF1A ZWILCH ITM2B CYP2C19 SLC48A1 FAM20C GNB5 LRMDA LONRF1 CYSLTR2 FRRS1 TREM2 H1-0 FANCI TIMP3 TSPAN13 SLC11A2 GYPC IFIT1 PKIA CSF3R DNAJB4 FCAR FLT1 SRI VKORC1 NCOA1 TBC1D9 AEBP1 RFT1 MCTP1 CENPA LUM ABHD17C IRAK3 NRG4 MXD4 BCKDHB OXCT1 ELOVL7 KLHL13 SLC38A6 TNFSF8 PAG1 NCF4 SSR4 CLSPN RASSF6 MND1 TTC21B FCHSD2 CHRNA3 NT5E CBR3 TLCD3A CYSLTR1 DOCK11 TES FABP5 DMXL2 CYP1B1 CENPK TNFSF15 FABP4 TRERF1 ELL E2F1 PLK3 CXCL10 RRAGD TPM1 FBXL2 PLEKHF1 GALT PEPD CA13 SLC39A10 TEX12 CCDC12 CATSPER2 LPIN1 GATM ZSCAN21 PEBP4 CLCN5 PDSS1 TGFA GK DDIAS CD276 PCBD1 NPTX1 DPP4 SNX16 RPL35 PDGFC WBP1 CD47 PPFIBP1 SMOX CD274 NEBL CFL2 TMTC4 ADAM19 DEPDC7 CAMK1D CHST3 S100A12 PIP4K2C NOD2 SLC23A2 SERPINB2 NPY1R AGFG1 GINS1 LIPM TRAF3IP2 GPR132 TNFAIP3 INHBA FICD TET2 LIMS2 SIAE SLC18A1 PLAUR SPAG5 TNS3 IGF1 QPCTL UTRN P2RY1 ARRDC4 CXorf38 EVA1A ZC3H12D ENPP1 PLOD2 HPS1 SELP CRYGN SLC25A24 LCN2 KCTD6 PECR MS4A8 GPX3 NCAPH NT5DC2 CRELD2 ITPRID2 PPBP ZDHHC21 EPB41L3 IGSF3 SLC35A3 TMEM120B KIF22 FOXO3 SERPINB8 GSTZ1 FES NDE1 SDC4 SLC36A4 IL10RB CDCA3 APLP2 TMOD3 CENPM ACSS3 ACTA2 ATP8B4 HRK CTDNEP1 ARG2 PGLYRP1 SLC6A4 STRADB EFCAB11 FABP3 CXCR4 VMA22 ADAP2 PRIM1 PFKFB3 ASF1B NCEH1 GLB1 EML5 PLXNB1 LRTM2 KCNMB4 PSMC4 ATP1B1 BIRC2 FGF18 PICALM PNP MTFR2 CBX5 BIN2 ACER2 SLC44A1 HIP1R GALNT3 SLC9A6 CENPP FBXO11 NIT2 KCTD12 ITGA4 RUFY2 CIDEC LAYN PLAGL2 KLF7 DCLRE1B BAZ1A TRAK2 CEP152 YPEL2 MUC12 MAGED1 OIP5 PDLIM5 MGAM RNF128 CCL22 NUB1 DCLK2 PIK3R5 CPEB4 CTSO PLK4 CXCL16 NUSAP1 GRK5 MID1IP1 ADRA2A P2RY12 RFC4 GPR19 PANX1 RNPC3 EPAS1 CD28 TMEM97 CADM1 FBXO40 MYCBP TRIM63 SYNGR1 CD1B YIPF4 LPCAT3 DEMA1 FERMT2 SKP2 DYNC2LI1 MMS22L NLRP12 PPM1J MYL6 GPR82 SPART KIF15 MAP3K5 ZNRF3 DYNC1I1 C1GALT1 CD36 SLC25A35 COL6A3 STXBP6 TSPAN6 NME7 SLC9A7 CD83 LPCAT1 HGSNAT UAP1 PLS1 GPR18 AFF2 TUBB4B ARHGAP15 NTN4 UGCG MGST3 SMC4 AGPS C2CD2L ADCY7 TCF7L2 RAB11FIP1 SLC38A1 TGFBR2 SLC35B4 CDC42EP3 MCOLN3 KIF24 NLRP2 LRRK2 ELK3 PRRT2 CEP112 CEP128 CCDC6 HGF PRKCH BHLHE41 FGF10 STARD6 MTHFD1 CLEC4E OSMR CISH TRAF5 HCST H2BC9 CERS6 CCL4 CKAP2L F5 NUAK1 FZD3 AMACR EPB41L2 INCENP PHLDA1 DEXI EGFR RHOF SLC22A23 DHRS9 GUCY1B1 COMT BCAP29 PRSS57 PSMB9 CLEC2B SNX10 TNFSF11 DUSP1 TPM2 AIG1 CDCA7L ZFP14 SSH1 RPS6KA5 ZNF804A RACGAP1 H2AC12 PHLDA3 PSMC3IP PCOLCE2 LMO3 ITGB3 TRIM37 PSMB8 NICN1 MYB HSD17B8 TNFAIP6 INTU CDCA8 TOP2A MCM6 NDRG3 CEBPB ABCA6 DHRS1 KPNA3 FAR1 CCL3L1 SLC10A4 DUSP16 RAP2A MARS2 GAS2L3 RASA3 ERG CCNB2 PECAM1 EPCAM R3HCC1 ADAM8 FBXO30 EXT1 GABARAPL1 TIGD6 FMNL3 RNF19B MRC1 A2M ESCO2 DYNC1LI1 EPHA4 GRAMD2B COL1A2 ARL4A EYA4 GNA12 COXFA4L3 ADGRG3 IL1A ATRNL1 NEIL3 SPRY4 CTSG CDC25B FZD4 CCDC149 PID1 EGFL7 C4BPA MANSC1 BTC RGCC UNC93A TNC PEBP1 IL33 CXCL8 ESYT3 TMBIM4 CETN2 DST PDE4B AHI1 FBXO5 TAP1 UBE2C ZFP90 NHERF1 TUBA1A TANK TBC1D8B POLE TMEM141 IL27 SRXN1 KIF14 MYEF2 BUB1 KLHL29 TPD52 NRG1 POGLUT3 PTPN18 RNASEH2B IL15RA MYO1D AHRR SLC25A10 AURKA CYTH4 TNFRSF8 LPCAT2 EEF1AKMT3 KLF4 ANO6 HRH1 AAK1 RC3H2 ABHD18 CUBN STX2 TMEM92 SLC7A8 METTL23 CD109 C1orf21 STXBP5L PSEN2 TJP1 NANP OAT BARD1 ZNF648 HINT2 UNG FANCM CNNM3 TMC7 CDCP1 AFDN SPC25 DPYSL2 TFEC GEN1 DENND2B NOL4L AQP9 CCL8 HELLS ADHFE1 REST NCS1 RNH1 IL1B KDELR3 SLC25A38 BCAT2 CD72 PARP12 S100A4 TMPO HVCN1 TMEM39A CNTRL CC2D2A PRRG1 XRCC2 PTAFR PIM2 CD74 SMPDL3A WDR76 RASGEF1B CDC6 AKR1B1 AGPAT4 IFT122 TPPP3 LXN GOLM1 MRC2 ADORA2A AOAH CEP78 TBC1D20 GNAI1 RASSF8 CCN2 DUOXA2 CENPW PRNP DNAAF4 LYSMD3 OMG RGS17 DNM1 KNTC1 PLA2G2D ZNF652 F8 FLRT2 ARHGAP11A MST1R CLIC2 FBN1 KIF3C ONECUT2 SPARC GPR84 GTF2E1 INSIG2 AHCTF1 CDH2 COPG2 PHF19 ATP11A CD300LF PTPN22 SPOPL EXO1 ST3GAL2 TEX9 SLC30A4 APBB2 DDHD1 KIFC1 DCTD ARID2 CDS1 IGF1R CINP STAB1 PIGP GCA SNAPC1 PANK3 N4BP2L1 SULF2 RHOBTB1 SUSD6 EFNB2 P2RX3 FAM20A DLGAP5 SLC7A11 ARSG NCKAP1 RHOB MPP1 AKAP13 ERRFI1 HDDC3 NHSL1 ZBTB38 ADCK1 ACTN1 H1-1 MGST1 SH2D1B PLCL1 SGO2 HHEX RAI14 MXD1 CCNB3 ABL2 ABHD12 TNFAIP2 LPIN2 ALDH4A1 WDR93 DNAI7 PVR CISD2 THBS2 CCL5 GBP6 LMLN PARM1 STAT4 PLA2G3 PACC1 LIPG CCL24 HECTD2 GSKIP SLC16A10 ARHGAP25 TUBB2B RNF114 PLXNA1 NFKBIZ GUSB RAB29 SLC22A3 FMO5 CRY1 CCDC7 DIP2C SLC9B2 GAL3ST4 RRM1 TNFRSF11A DCUN1D3 CYP7A1 ZSWIM2 YARS1 HCAR2 KCNAB2 SESTD1 TLR7 HSPA12A CIT LRR1 TAGAP IL23A BDH1 INPP5D GAB1 FOXP1 PRTFDC1 SLC50A1 RIN2 GPCPD1 RRAS2 EXOC4 ORC6 EDN1 WFDC2 SAMD8 PTER WDR54 CEMIP RAD18 SLC31A1 ATP8A1 CSF1 PBK SCARB2 SLIT2 FYN SAA1 TET1 SLC2A5 MAP3K1 TICRR ZNF516 IL7R CDCA7 APP DCK CTSK HAUS4 TPX2 SORD OCIAD2 USP53 CDADC1 GLIS3 EME1 CLEC2D S100PBP PIK3AP1 CSF2 SFXN3 CARMIL1 CSRNP1 CMTM7 P2RX4 S100A9 PIP4K2A UCK2 KDM7A BUB1B RBM15 HORMAD1 PGAP1 C2orf66 SLC44A3 CLN8 RASA2 ANKRD46 TTYH3 DUOX2 TBC1D12 AGTPBP1 PMAIP1 OSBPL3 ALG5 FCGR1A PLEKHG6 TBC1D19 INPP5F APCDD1 C3orf70 CFLAR SSBP3 ZNF827 ACP3 SH3BP5 ZRANB3 SERPINB7 KAT8 C1orf162 SORBS2 ERI2 MBOAT2 REEP3 CORO2A SLC4A4 MMP16 SPRY2 CD70 HASPIN MYO10 PKIG PRKAR2B ANKRD37 SCARA3 VRK2 EPHX3 RNASE6 IL1RAP KDM3A GADD45B KLF5 RBMS2 ITIH5 MAD2L1 MYCL AP2S1 TPCN1 CLHC1 GSR ANLN JUN DSCC1 LIMD1 CCR7 MTUS1 CHAF1B PSMC6 PRKCE IFIH1 DNAH14 EMB PTPN13 RFFL TTF2 NCAPD2 PTGR1 MPDZ MED12L FAIM PDE5A BMX NAV3 TMA7 MYO6 SLC39A14 TAMM41 SMC2 TIPARP CCR2 CYP2D6 ST6GAL1 DENND5B ZC3H12A IL23R PGM2 GNAS PRKCB ATP13A3 NFKB1 DNAJC25 CMTM4 SATB1 CCL20 AEBP2 CD46 DENND2D KLF8 SGMS2 SLC9A9 CYB5A FAM241A KIF23 STEAP4 AK3 DHCR7 CSF2RB SCIMP ACVR1B KMT2E ADD1 MKI67 WBP11 DPYSL3 SCARB1 SLC36A3 ADAM17 CMTM3 RFK IL1RN SKA1 ATXN7L1 FXN EMP2 IER3 C1QC SLC16A14 HIVEP1 SPATA6 TSPAN33 PIK3C2A LY86 CLIP4 OTULINL HCK NECTIN2 CKB RFX2 MTR KCTD1 DNM3 SETDB2 WWP1 BMP1 MTMR1 EDNRB ADAMTS6 AURKB ATP6V0A2 ARAP2 ARHGDIB CREBRF PSD3 HPGDS IGF2R SEMA4A ITGA6 ZNF292 ASB4 ATXN10 SNX25 MFGE8 B4GALNT2 HTRA4 CTC1 PRPS2 LLPH FKBP3 ABI3 RPS6KA2 CENPI BGN NRM MCCC2 MCM2 EMILIN2 ISG15 PSAT1 TIMP4 MET CENPL H2BC12 CMKLR1 NDC1 CD101 CDKN2C NEK2 IDUA RAD23B CLEC4A STBD1 CIP2A ARL15 TLR8 IKBKB ZFAND2A ITGB8 TXNRD1 CENPF ZNF462 UPP1 SYTL2 SLC13A3 GAREM2 PHTF2 HJURP BMPR1B ARGLU1 CENPT PPARG MSRA TSPAN2 GOLPH3L CLU MTMR7 RASGRP1 CD84 JAML TANC2 CCNE2 PGAP4 RPL22L1 STK17B MID1 SLC7A6 SGPP1 CLEC4D ARX UBTD2 NFKB2 MORC3 ACOT8 HIC2 SNX7 CORO7 DIAPH3 ENOSF1 TGM5 GPD2 LIMK1 ARFRP1 RUNX1 SAMD4A VNN2 TCTN1 CRYZ TM7SF3 FGFR2 TNF DEPDC1B CST3 SELENOP SHTN1 GPX4 CTNS MORC4 BTK KIF2C PTGER4 WIPI1 ANPEP RGS1 MMP12 TRAF3 BMPR2 PRDM1 STX3 PON1 AXL SSH2 CENPO SPDL1 NIBAN2 SLC11A1 PLEK AHCYL2 ANKRD29 H2AC6 SLC31A2 SEMA7A LPL DECR1 DNAJB9 SPC24 AHCY TMEM123 ACE CFP PRKCQ PRKG1 AGAP1 ESPL1 NUDT9 CKAP2 SLC2A13 DGKH SASH1 ENTPD7 CEP135 SLC22A17 ATP2B4 PRC1 H2AC14 SLC35E3 LDAH USP18 ASPM HSD17B12 SLC2A3 MYO1E NFKBIA PDK1 C11orf96 CDS2 CSNK1E CFB SCMH1 ELOVL5 TSKU CRYAB HSPA13 MELK FAM53B CDKN3 NADK HSD11B1 SPRED1 NT5DC1 DCSTAMP MIER3 HPSE GBP1 TRIM21 PYCARD NFIL3 UBD G0S2 CXCL2 CYB561 CFAP53 GLIPR2 ALDH1L2 MACC1 MFSD6 ARFGAP3 FNBP1L RHOH COPZ2 HRH4 ST8SIA1 CD40 H4C12 IFRD1 SFMBT1 ELMO1 PIGT POR ZDHHC14 SLIRP TAP2 CD180 ABHD11 CCDC163 SOCS5 CEP57L1 DUSP2 ST6GALNAC4 SGSH BCL3 ZHX1 CTNNAL1 MYO5A PHKA2 FANCC PLS3 PDE4D GSAP SGO1 ATIC PAX8 SGCB PHF1 ODF2 TMEM67 SHC3 HMGXB4 JMY ZFYVE9 TRIB3 CLEC7A GMFB DOCK5 P2RX7 SHCBP1 ZC3H12C SLC35G1 PDLIM1 S100A8 FRMD5 MREG H2BC3 BNIP3 HIPK2 FKBP14 RAD51B SOCS1 MAP4K4 ZNF521 ABHD4 ORC1 APOE EHF LAS1L GPR171 OAS2 CDA LCLAT1 ZDHHC18 AP1S3 TMEM273 CENPU B3GALNT1 CHPT1 CCNB1 GHR FANCD2 TNFSF18 SLC33A2 ADAMTSL4 PLXNB2 PRRX1 NCAPG2 TTYH2 TCF19 UNC5A GTF3C6 B3GNT5 AHNAK2 TBC1D30 RBM20 TBC1D8 PIK3IP1 ARHGEF11 RNF24 SLC38A12 COLEC12 DNMBP MAF KCNJ15 PTPN12 C1QL2 RSAD2 ACOT13 ATF3 EEF1B2 SOCS2 SORL1 LY9 TNFSF12 ISCA1 ZDHHC15 LEPROT ST3GAL5 DCN RLF TMEM220 DYNC2H1 H1-3 CNST SLC25A27 IDH2 LRRC8C ITIH3 ZDHHC9 HIP1 CYBRD1 P2RY13 IQSEC2 PLEKHA8 RB1CC1 RNASE10 TUFT1 GIPC2 OR13G1 MCM7 KCNK13 ZNF697 FOCAD N4BP1 CHST11 SERPINB1 SESN1 H2AC8 ARG1 KDM6B CEP41 SLC1A5 ATP6V0D2 OPHN1 CCL14 FAS CD209 EBP GAPT SLC37A4 SLC1A3 TSPAN11 QDPR MLLT11 AMELX TRIB1 ANXA6 VLDLR HMMR FHL2 CDC42BPA MOB1B NDC80 FFAR4 ADORA3 CHRD CLEC5A CASP12 VPS4B TMEM106C KLF3 ARID3B SLC2A12 NQO1 PYROXD2 TTLL1 ATP13A2 BST2 ANKRD22 MCM4 TGOLN2 RGS2 MTA3 TLR3 IFNLR1 TIMP2 MYBL2 HK3 RHBDD2 CALM3 MCOLN2 ARL4C NUMA1 PTGS2 FBP1 IFT22 ZFP69 MOV10 TLE4 AKAP5 PADI2 PPTC7 PLA2G7 ECT2 AMPD2 SLC30A1 FARP1 CEBPA CCDC91 CX3CR1 PIGU KIF13A PDCD4 HSPA4L MVB12B JAG1 SENP1 PGK1 OSTF1 PDE9A PLSCR4 GMCL1 NFATC1 NCAPG LAPTM4B PLCB1 SVIL GMDS STXBP1 NLRP1 SLC6A8 CKS2 ERO1A PLK1 SPTBN1
